Paper: PMC8315095
Gene lists read by software from the paper's tables and supplementary files (Rummagene). Names were converted to human gene symbols, whatever the organism studied; row order is not kept.

Column: DataSheet_1.docx-1-Genes
Caption: Osaka City University Graduate School of Medicine. The transplantation procedure is described in the **Supplementary Material**  Click here for additional data file
Genes (17): CD59, CFHR3, CFHR1, CFHR5, C4BPA, CD55, CFD, C5, CD46, CFH, CFI, THBD, C3, CFP, CFHR4, CFB, ADAMTS13

Column: DataSheet_1.docx-2-Gene
Caption: Osaka City University Graduate School of Medicine. The transplantation procedure is described in the **Supplementary Material**  Click here for additional data file
Genes (11): CFI, THBD, CFHR1, C5, C4BPA, CFB, ADAMTS13, C3, CFHR5, CFH, CFHR3

Column: DataSheet_1.docx-3-Gene
Caption: Osaka City University Graduate School of Medicine. The transplantation procedure is described in the **Supplementary Material**  Click here for additional data file
Genes (10): CFB, C3, CFHR1, CFHR3, CFHR5, CFD, ADAMTS13, CFH, C5, CFHR4
